Source: Rummagene, which extracts columns of genes from supplementary tables. Genes are given as human symbols even where the study used another organism, and not in the table's order.

Genes (6): SGMS1, AKTIP, PIGM, FAS, PIGB, LMO7
Column: oncotarget-07-76647.nxml--Gene_s
Caption: Selected characteristics of **2**  Frequency distributions of alleles and their associations with cervical cancerPIGMSGMS1FASH19MIR675LMO7SNORD109BPIGBAKTIP

Paper: PMC5363537
